Gene lists read by software from the paper's tables and supplementary files (Rummagene). Names were converted to human gene symbols, whatever the organism studied; row order is not kept.

Genes (7): ZNF257, TERT, RTEL1, SCNN1D, MPHOSPH6, POT1, PITPNM1
Column: main.nxml--Gene_closest
Caption: Genome-adjusted PheWAS was conducted by pre-adjusting LTL with all genome-wide significant variants (13 variants, **Table 1**)  GWAS summary statistics and discoveryACTRT3; TERCTERTSTN1/OBFC1MHENCR; STMN3; RTEL1NAF1; NPY1RRTEL1-TNFRSF6BRTEL1PITPNM1ZNF257VAMP2; TMEM107; CTC1POT1MPHOSPH6SCNN1D

Genes (23): ZNF596, TENT2, SNTB1, ERG, FBXL19, RTEL1, SENP7, ZNF257, GHDC, SCNN1D, GAB4, ATP8B4, TERT, PARP1, SAMHD1, UNC80, PITPNM1, ACTRT3, POT1, NPAS2, MPHOSPH6, RFWD3, THRB
Column: mmc2.xlsx-ST6_GWAS_PhenomeAdj_sentinel-Unnamed_2
Caption: of somatic events impacting LTL, individuals with a history of hematologic malignancies were excluded (**Table S1**)  Data S1. Tables S1–S13

Paper: PMC10199259
